Paper: PMC12185688
Source: Rummagene, which extracts columns of genes from supplementary tables. Genes are given as human symbols even where the study used another organism, and not in the table's order.

Column: 41431_2025_Article_1789.nxml-Table_1-Unnamed_1
Genes (9): CEACAM16, COL11A2, MYO15A, MYO6, OCA2, POU4F3, SLC26A5, TBC1D24, WFS1

Column: 41431_2025_Article_1789.nxml-Table_2-Unnamed_1
Genes (11): EYA4, GRHL2, MYO6, PALM3, PLS1, POU4F3, SIX1, SLC26A5, TECTA, TNRC6B, TWF1

Column: 41431_2025_1789_MOESM2_ESM.docx-0-Table_S1_Burden_rare-variant_association_results_with_age-related_hearing_loss_phenotypes_1
Genes (18): ACTG1, CEACAM16, EYA4, FBXO2, GRHL2, KCNQ4, MYO6, MYO7A, PALM3, PLS1, POU4F3, SIX1, SLC26A5, TECTA, TMPRSS3, TNRC6B, TWF1, TXNDC17

Column: 41431_2025_1789_MOESM3_ESM.xlsx-Table_S3-Unnamed_1
Genes (41): ABCC10, ABLIM3, ACADVL, ARHGAP27, ARHGEF28, BAIAP2L2, CCDC17, CCDC68, CHMP4C, CRIP3, DVL2, GCAT, GOLGB1, GPBP1L1, GRM3, HCLS1, HLA-DRB5, KCTD10, KLF7, KLHDC7B, KLHL27, LRRC37A2, LRRC37A3, MAST2, MMAB, NASP, NSF, PHF23, PHLDB1, PLEKHM1, PTK2, RTRAF, SLC22A7, SNAP91, SPPL2C, STH, SYBU, SYNJ2, TMEM213, UTP15, VCL
